Paper: PMC8739472
Source: Rummagene, which extracts columns of genes from supplementary tables. Genes are given as human symbols even where the study used another organism, and not in the table's order.

Column: mmc1.docx-0-Gene_symbol
Caption: Multimedia component 1
Genes (32): CADM1 CD36 CLEC2B CYP27C1 EBF1 EN1 EYA4 HOXB3 HOXB7 IL13RA2 LACC1 LHX9 MAB21L2 MECOM MOXD1 MYH2 NRN1 NRXN3 PDE5A PITX1 PLA2G2A PTN RBP4 SCN9A SELENOP SERPINB2 SIM1 STEAP4 TENM2 TM4SF1 TNFRSF19 TNFSF15
